Paper: PMC13789513
Gene lists read by software from the paper's tables and supplementary files (Rummagene). Names were converted to human gene symbols, whatever the organism studied; row order is not kept.

Column: v1.xml-Table_1-Group
Genes (6): MSH5, CLIC1, PRB3, C6orf47, GPANK1, BAG6
